Paper: PMC5078854
Source: Rummagene, which extracts columns of genes from supplementary tables. Genes are given as human symbols even where the study used another organism, and not in the table's order.

Column: mp2015217a.nxml--Genes
Caption: IDH3B (P=0.007) in the BD group were significantly lower than that of control group (**Table 3A**)  Expression of ACO and IDH genes in the post-mortem brain samplesGene expression of ACO and IDH genes in the dorsolateral prefrontal cortexACO1ACO2IDH1IDH2IDH3AIDH3BIDH3G
Genes (7): ACO1, ACO2, IDH1, IDH2, IDH3A, IDH3B, IDH3G

Column: mp2015217x7.xls-S_Table7-Supplemental_Table_7_Genetic_analyses_of_ACO_and_IDH_genes_in_total_samples_sample_1_and_sample_2; mp2015217x7.xls-S_Table7-Unnamed_8
Caption: Click here for additional data file
Genes (6): ACO1, ACO2, IDH1, IDH2, IDH3A, IDH3B
